Paper: PMC1079907
Source: Rummagene, which extracts columns of genes from supplementary tables. Genes are given as human symbols even where the study used another organism, and not in the table's order.

Column: 1476-5926-4-3.nxml--Gene
Caption: cycler (iCycler®, BioRad, Veenendaal, The Netherlands). For each PCR reaction, 1.67 μl (of the **2**)  Nucleotide Sequences of Dog-Specific Primers for Quantitative Real-Time PCRGAPDHHPRTSOD1CATGSSGPX1CCSp27KIPBcl-2ATOX1COX17ATP7AATP7BCPMT1AMURR1XIAP
Genes (16): ATOX1 ATP7A ATP7B BCL2 CAT CCS COMMD1 COX17 CP GAPDH GPX1 GSS HPRT1 MT1A SOD1 XIAP
